Paper: PMC9359743 (part 1 of 2)
Gene lists read by software from the paper's tables and supplementary files (Rummagene). Names were converted to human gene symbols, whatever the organism studied; row order is not kept.

Column: can-21-2161_suppl_table_3_suppst3.xlsx-RNAseq_pGK_shL2A_GNS166-Unnamed_1
Caption: Click here for additional data file
Genes (2068): COL5A2, ZCCHC12, SLC39A8, MXRA7, PALM, F10, TMEM232, SLC13A3, KRCC1, ACLY, ZNF222, GPR83, CENPF, GRIA2, FAT3, NUCB1, AOC3, PXT1, HRK, TMEM71, ERLIN2, HCLS1, CHRM5, STEAP3, PMP22, GOT1, IQGAP3, GOLM1, FAM186B, MYEOV, FIBCD1, THY1, PTPRG, CTSB, NMU, CMBL, HNRNPA1L3, CR1L, NPPB, TAGLN2, PHF24, H4C11, DSG2, SDSL, SPCS3, PTMS, ZNF14, ZNF501, PRRT2, HOXC13, CD276, ADORA1, DAPP1, ZNF214, NPTX1, IGSF8, CFAP69, HERPUD1, TUBA1B, ZNF823, TSLP, SLC7A7, UBASH3B, CDKN2AIP, CHST7, SPX, RHEBL1, AKNA, NALF2, EXOC3L2, ACP3, ATP11A, APMAP, AHNAK2, TMEM117, DHRS2, EFCAB5, SLC29A4, EBP, ANTXR1, FMN1, CAV1, LPAR5, ACTG2, SARDH, ULK4, TGFB1, INTS12, NNT, TMEM35A, SH3GL3, FBLIM1, IRF5, TGFB2, DMBT1, MSN, KCNN2, FMR1NB, MACF1, KCNE1, SLC66A3, NLRC4, LAMB1, CRYZ, TCEAL5, FER1L6, SHMT2, ELF3, HNRNPA3, PRSS12, FKBP10, CTH, TMEM171, TCN2, PRTG, SLC6A13, KCNS3, PEMT, IFNL1, SLC7A14, ODAPH, KIT, CDC14A, TIPE1, SPAAR, CSDC2, ZNF134, DPYSL2, TF, KYNU, ENTPD5, FBXW10, NLGN4X, CDCA3, CDON, TBC1D16, ITGAV, PIF1, EFR3B, SMIM11, TBC1D30, SLX4, SVEP1, CCDC184, PPFIA2, EPGN, PLCB2, SPRR2D, CHST8, TMEM270, MMP24OS, PLPPR5, PCYOX1, SPATA25, FGF18, PERP, NEDD9, MRC1, OVGP1, RAB7B, LRP8, MFAP5, CWC25, CARMIL2, CSAG3, TSPAN2, HYAL2, MMP15, LRRC4, ECT2, LPXN, GALNT12, LAMP2, VAT1L, B3GALT5, KNL1, ZNF707, CPNE4, FGFR2, KCNH4, SHISAL1, STMND1, CARHSP1, GBA3, CCDC66, ZCCHC8, NUTM1, RFPL4A, UBE2QL1, GNB4, KRABD5, ZSWIM9, RHOJ, CDH4, ZNF253, VASH1, CNIH2, SPINK2, LDHA, NEURL2, HELT, RTN4RL2, AOC2, FNDC10, CMYA5, XBP1, KIF18B, PRSS23, NPIPB2, BTBD17, AK9, INSM2, GALNT16, ATP8B3, LAMC1, PLXND1, ZBED8L, MMP7, VIP, SORBS2, IFNL3, RASSF2, TMEM196, SASH3, ZNF419, ACHE, SORCS3, KIAA1755, ALDH3A2, VENTX, EZR, EPHA4, SCUBE2, SACS, CASS4, SOX7, LGSN, DARS2, RCSD1, ZNF627, RPEL1, NOTUM, SPAG5, ENDOG, ENTPD1, HDAC4, RAB3A, BSN, TRIM50, DLX2, INSIG1, C1orf56, NPIPB6, RDH12, IL12RB2, LBH, EMC9, KCTD4, MOXD1, COL4A1, APP, IFNB1, RUNDC3A, PPP1R14A, PABIR2, SH3PXD2B, LIMS2, BIRC5, TENM4, KLC3, TMEM44, ADAMTSL1, AURKA, SCARB1, INSL5, PFKFB3, MXD3, ABHD2, CERK, TKFC, PTPRS, KRT7, COL4A6, FUT3, COL13A1, PCDHB13, ULBP1, DNAAF1, SLC4A5, LEFTY1, ASPH, RP9, SRD5A3, MT-ATP6, GADD45G, GALNT2, NOXRED1, PLXDC2, ANGPT4, TDRD7, ADAM32, PHF1, COL26A1, BRCC3, PLEC, ARHGEF4, CD164L2, SYP, DRD2, DGKG, SACK1G, HCN4, STOX1, COL25A1, PDGFRA, CD300A, ENAM, GJA1, TMEM132E, ARPIN, COLQ, CALD1, FRMD8, H2AC25, LRIG1, TBC1D8, ZNF205, CIART, MIS12, IFNL2, SSBP4, SBSN, ERV3-1, RAB39A, ARR3, IGFBP6, CCR10, CD8A, S100B, HSPA14, FXYD5, ADH4, LRIF1, DHCR7, LNP1, ARHGAP11A, NFKBIB, SNAI1, NSMCE2, DKK3, SLC16A6, DDX60, CCNB2, PNPLA3, S100P, SCN11A, DPYSL3, SPEG, CCL13, CLCA2, GRB14, LRRC37B, PKD1L3, BMAL1, CGREF1, PCK2, CCM2L, BAMBI, TNNC1, CATSPER3, CAPNS2, FAP, DISP3, KCNH7, ZNF488, YIPF7, SLC6A20, CADM1, ENHO, TBX4, H2BC15, ZNF211, TK2, NDUFA7, OTUD1, KIF3C, OASL, CCT6B, PSD3, APBA3, BFAR, MAP1A, EGLN3, CENPA, CLEC19A, NES, TRIM29, C12orf60, GRHL1, KLHL10, ITGA3, GFRA1, CRABP2, ALDOB, P2RX5, TMSB4X, TEF, IFI30, RGS12, FSTL1, VSNL1, PPFIBP2, TKT, LMO2, CYP4V2, GGH, PILRA, KCNS1, NAA16, SLC43A2, NR1D1, THBS2, ARL4AP5, HERC5, NFYA, SNTB1, RGS4, DNAH3, CD300LB, WDR49, ANK1, RSKR, PIMREG, PTGFRN, KLF4, H1-0, PODXL, H2BC17, SACK1C, PKIA, DUSP23, ACOX2, LRRC4C, CPO, ECM1, SCARA3, FADS1, GLI2, ASPM, DNPH1, EXTL1, NEUROG2, PPM1H, KLF10, HLF, COL21A1, PKP2, TEKT1, PTPRJ, TMEM151A, ADORA2B, PTGER3, C6orf52, CCDC13, MYLK4, NCAPH, NDRG2, RPN2, PLAAT4, SPOCK1, CATSPERD, SLCO2A1, IDI1, ALB, ENTPD3, WFIKKN2, LYG1, CEP95, MATN3, LYPD5, CD99L2, NOD2, KCNN4, DDIT3, CNN2, IRF1, GLI1, ITGA6, RIBC2, ARL14EPL, NPC1L1, MCEE, GPM6B, PARP8, ZNF721, PDX1, PLCL1, PRDM16, SCAND3, CCDC62, SLC44A3, JDP2, TRIM67, CCNB1, JAM2, TECTA, DLL4, NDUFS5, THAP1, CD44, GLIPR1, SERPINE1, FLT3, ARHGAP33, FCAMR, TMEM79, SLIT3, RAP1GAP, TSHZ1, ATPSCKMT, COL24A1, ZNF20, COCH, TNFAIP3, TAF1D, TMEM31, TET3, SELENON, SH3TC2, KCNQ5, PKM, ISL2, ADAM23, IGFBP2, MYCBP, HIC1, ZNF420, RBMS3, PGAP3, VANGL2, NOAZFP, RAB9B, LYPD6, FBXO32, CCL5, ZNF878, CMTM7, ESRP1, PGM1, SYNJ2, H2AC6, PCDHB3, ALDH6A1, CCDC73, RCHY1, SOHLH2, SLC16A2, MGMT, CDH2, ZNF416, RAB25, SURF4, ACAT2, COL4A5, SLC6A12, H2AC8, ADRA2A, H2BC5, PARM1, TTC9B, RUNDC3B, ADAMTS15, AFG2B, GINS4, CTDSPL, ESRRB, SYNC, FLG, FREY1, FNIP1, VCPKMT, ERO1B, NPIPB8, ADAMTS16, CTTNBP2, HMGB3, LZTS1, C3, MAP3K5, CIT, IL34, TMEM150C, CNFN, RHOH, FLNB, RERG, LMBR1, CD151, PLIN1, CCDC63, NAPRT, ZACN, MGST3, TNC, TMEM47, GPR161, SLC22A23, LAMP5, COL9A1, FREM2, DSC3, FOSL1, HRH1, SDC1, FCRLA, C14orf132, EFEMP1, PLXNA1, FSD1L, DOCK1, KANK3, ECT2L, CCDC174, CHRNB2, HS6ST2, NCF2, PTHLH, WIF1, GPR19, DST, GPRC5C, NEK6, CCBE1, KIF2C, HTRA1, CCNP, SYT5, RBM24, PCDH1, KCNC1, PROSER2, KIAA0930, TOGARAM1, WDTC1, BBS12, FAHD2B, ERICH5, PRKAR2A, TSPAN14, ANKRD65, TIMP2, ASAH1, USP5, TPCN1, TRIML2, GAS6, USP50, CPEB1, SIRT4, LGALS1, CALB1, SPA17, ZNF296, CHST6, RNF103-CHMP3, DHCR24, TSPAN1, RHAG, RARA, RBAK, ENDOD1, HOXC8, CNGB1, PCDHGA6, FOXF2, IFIH1, C22orf23, RORC, LOC102724023, EMID1, EBF4, ZNF571, C2CD4B, SNAPC1, KCNJ9, METTL25B, OVCH1, ACTMAP, COXFA4L2, SLIT2, PSAP, SH3BGRL3, RCAN3, BRAF, IGSF3, PIWIL2, SLC30A10, SEMA3C, ADAMTSL2, SPAG1, SLC7A9, HSCB, CLDN10, TMEM45A, AKR1B10, PPP1R27, CD200R1, LEKR1, COL7A1, TFEB, SCD, LEMD1, FOXN3, PRR20G, CIRSR, PHEX, EPHA2, YPEL2, FOLR1, TMEM216, HMGCS1, CNOT4, RNF150, SHBG, CAPN2, ACVR1C, SELENOT, UBB, IGF2BP1, VOPP1, PHF21B, HEPACAM2, ARSD, UPK2, PLEKHG6, TUBB6, PCDHB8, TAS2R14, CAPS, BRINP1, EOMES, BTBD19, MAP3K6, PLCG2, PMS2, ZNF844, SERTM1, PLAC8, DPH6, UCN2, DEPDC1B, DEUP1, HSPA8, TEKT2, DPP3, FABP7, VIM, PCDHGC4, RTL8C, CD79A, GUCA1B, FSCN3, SCLY, FRMD5, GANAB, SCNN1A, NID1, KCNT2, SHC4, TAL2, ANKRD34B, RAB27B, PLOD1, KCNC4, EHMT1, NEURL1B, DMGDH, APCDD1, LAPTM4B, CNTN1, ECI2, ZMYM5, FOXD3, STK16, PLS3, ZC3H12D, ZMYND12, PLCXD2, SLC6A6, SUMF2, SEMA6A, ASNS, DBP, HSPBAP1, TMEM128, RNF224, CD70, PDPN, KLHDC1, PLEKHS1, TRA2A, RUMY2, PAICS, SLC5A3, MYH7, ALOXE3, CDHR1, QPRT, ZNF671, ZGLP1, DMD, ZNF317, NECTIN1, CCNA2, ZBTB42, RELB, SLC19A1, IL5, CD109, GALR2, RASGRF2, MGAT5, SPOCD1, CDH8, ZNF155, DUSP6, CARMIL3, SLC12A5, TGM5, PATL2, IGFBP4, TMEM8B, DNAH12, TMX1, TMEM53, ABCC1, LOXL2, IL7R, TGFBI, FBLL1, CPED1, C11orf97, BMERB1, TRMT13, SPATA4, PCDHGA9, AFAP1, CISH, MICA, ANO9, CPA2, FGF21, PROKR1, AURKB, CCDC17, NRP1, OPRL1, TM4SF1, SPMAP2L, PLAU, FLG2, CCDC148, UXS1, POPDC1, AURKC, CEBPZOS, ST6GALNAC5, TAF1A, PBXIP1, ADAM12, MYLK, SH3GL2, ZNF230, MARVELD1, TMC6, TYW5, CES3, BLACAT1, HSD17B4, FZD6, CYP2B6, BMP8B, ERICH2, TRIB2, SLC8A2, DRAXIN, TTC21A, RNF141, YAF2, SUCLG2, PCDH8, SSUH2, FLCN, MAPK8IP2, CPNE9, NUDT17, NIBAN2, YBX2, CFAP43, CCDC30, DDR2, AHCY, PRDX1, GCM1, PCP4L1, PTK7, ZNF441, POMGNT1, CEMIP, TLNRD1, SNN, MCAM, CDYL2, MMP3, PI15, NCS1, SLC2A1, THAP2, ODAD4, HGFAC, TNFRSF10D, HMGA1, LIPT1, TRPC4, ZNF44, RAD9A, CKB, KCNJ16, ARL4C, RGS8, KIRREL3, TPTE2, INSM1, KLRD1, LYZ, SLC6A2, KLHDC7A, INHBE, BTLA, SERINC5, BGN, CNKSR1, ZNF304, EFNB3, LMX1B, NECTIN4, ELAVL2, LRRC17, G6PC3, CCDC121, HID1, SQLE, GCSH, MSMO1, IL11, TTF2, SNX10, VCAM1, PIWIL4, ANKRD63, INHBB, MYLIP, ZNF267, KPNA7, PER2, HPX, ABI3, KIAA0319, BCO1, GPS2, CHRM4, FUT1, TSGA10, PTGS1, MYL1, HOMER2, SNX31, ACTB, HRH4, CD74, ATP6V0E2, THBS1, TBC1D22B, FAABTP, BNIP5, H4C14, FBXO39, TMEM109, LRRC56, MYH9, RAMP3, B3GALT2, CTSC, SLC15A1, FGG, ACBD7, KCNG1, CAVIN3, FAM169A, GPC6, H4C16, CH25H, RAD9B, TIMP1, NT5DC3, C15orf62, SHROOM2, PSMB11, MYCBPAP, ATG4A, CENPW, AGTR1, CNN3, SGCG, RRAGC, DNAJC5G, GRB7, PXDN, RFTN2, WDR64, ALDH5A1, ACTN2, RASGRP1, IFNE, C19orf18, CLU, H1-2, IQUB, SYT14, PLIN3, CCND2, SGIP1, ARRDC4, MMP27, CDKN1A, CSMD3, MRAP2, GPI, PLAC8L1, CCND1, HSPA12B, SH3PXD2A, HMGA2, YY1AP1, CA9, ABCC3, ZNF367, MEST, MRC2, MCOLN1, ZNF442, KCTD16, WDSUB1, BCAM, STIMATE-MUSTN1, GCHFR, HAS2, ALDH1L2, FZD4, PDIA4, DUSP15, MELTF, NQO1, P3H1, SLC9A5, MAP7D2, SCN4A, SRRM5, GZF1, SLC24A2, H2BC18, ATP13A4, MT-ATP8, ESAM, USP44, LAMP3, ARHGAP45, NR2F2, SRPX, CDKL3, PLEKHF1, H2AZ2, ITGB4, CPA4, RTP3, JCAD, SPATA17, PDZK1IP1, CELSR2, COL14A1, PHGDH, PPP1R21, ATG10, FAM181B, PPM1D, RAB26, ZBTB10, TRIT1, C1QL1, FN1, HK1, ESPL1, CACNA1A, SLC25A15, MASP1, SLC43A1, WFDC2, FEM1A, FSD2, EXT2, CPVL, SYN1, IGFBP7, NFKBIE, ELOVL5, ERGIC3, TIMELESS, HSPG2, L1CAM, SH3BGRL, ITGA2, AMPD1, WDR1, DNAH7, SRMS, COL5A3, BACE2, GPR37L1, DOCK2, PRSS27, ZC3HAV1, FBXO28, SLC67A1, PRR11, DNAI2, PARVB, MT-CO3, CCL26, KCNIP4, GPR39, HYAL1, TUBA1A, KIAA1549L, GTSE1, SOWAHA, CFAP53, ADGRA3, FDFT1, CD82, AJUBA, LIN28A, FAM209A, ADAMTS1, ALDH3A1, TRIB3, S100A16, MGST1, ALDOC, C2orf42, NHERF1, PCDH18, ZFP69B, SERPINI2, TBKBP1, CYP51A1, BEAN1, PDK3, RENBP, MROH8, MADCAM1, ITGB5, PTEN, SEZ6L2, ALDH4A1, PLEKHB1, FASN, CENPU, STX11, HADH, MITD1, NFATC1, COL15A1, VPS37D, PLA2G4C, ADAMTS12, CRTC2, CGRRF1, UBE2C, H3C12, TMEM225B, LRMDA, GAS2L2, SORCS2, FAM227A, SLC9A3, HOXA7, PLOD2, UCP1, MSI2, KDM4D, SLC30A2, PDGFA, SUPV3L1, AP5Z1, MICU3, PLAT, MVD, SLC6A9, RNASEK, REM2, LEAP2, IDH2, ENTPD2, NUPR1, SOX30, PLBD1, MOAP1, ASPRV1, ADCY10, THSD4, ERMP1, JMY, SLC30A3, CCDC38, SYT9, SYNGR1, H4C8, THUMPD2, BBOX1, C1orf162, PRKN, POPDC2, KLRG2, ZNF709, CALM3, AKAP3, CCDC154, RBP4, CALCA, NKX2-1, SFN, TNFSF9, OBI1, ARHGEF33, SLC25A31, THSD7B, CRYGS, HTR3E, RLIG1, CCR4, CAPNS1, TMEM40, GZMM, CSAG1, ALDH16A1, AFTPH, GAPDH, ANXA6, MICAL2, PPP1R15A, AMMECR1, RDH5, RPA1, THAP10, BEST2, DNM1, ATOH8, IRGM, LRRC8D, SLC25A35, PPP1R3C, KLHDC8A, VCL, NGFR, CFAP221, ST8SIA2, ZNF57, RNH1, TTC24, BAG6, LRP1, TBCD, SCN3B, FAM90A1, LOXL1, RDH16, ACSM5, ZDHHC11B, ROBO2, FRMPD4, GALNT6, MLLT11, ERAP2, CDT1, B4GALNT1, CCDC160, EFNA3, SDCCAG8, CEACAM1, NSUN6, SIAE, AP1S3, GPR61, TRIM72, ALDH1B1, FGF19, CENPI, XKR7, SPINT1, MYL6, DHRS3, FBXL6, TEKT3, CTSF, ING3, ANXA2, FAM117A, TRPV4, TSKU, TMT1A, TNFSF4, NUTM2B, KLHL27, TMEM151B, ALDH1A1, CSRP1, SEMA3B, PCDHB5, RUFY4, RPSA2, NCBP2L, ARPP21, PWWP2B, CD24, RSRC2, CREBRF, GADD45B, KNSTRN, RAET1L, CCDC181, HNRNPA1, HRAS, MAVS, TXNIP, PCDHGC3, LAMA4, TPM4, KLF15, CASTOR2, GRIA4, BMP6, KANK2, KRT14, RASD2, FCGR2A, CDH10, ALLC, FDPS, NKPD1, PPP1R3G, KCNMB2, NPIPB13, NTM, MMP14, ZKSCAN4, MKX, LHX5, MKI67, EPB41L4B, BRI3BP, ZSCAN16, GDF9, PGD, SLC47A2, PEX5L, TTLL1, NTMT1, CFAP57, FLNA, HERC6, ZBTB32, SH2D3C, NEURL1, WNT5A, SCD5, DENND11, REELD1, GFI1, ZBTB8B, APOBR, ZNF256, KIF20A, ZNF467, FAM20A, TNFRSF21, ZNF233, MFGE8, PLP2, ERGIC1, MAK, ZNF425, CCDC102B, POP1, TGFA, SLC3A2, MTCL2, SNCG, TCEAL7, DCC, PALM2AKAP2, AQP10, C5orf34, NEURL3, SYNPO2, FAM153A, PLSCR2, SUSD2, UNC5CL, RAB3IL1, LRRC49, ELAVL3, GAGE10, FGF2, NTN4, DDB2, G6PD, RARG, ZNF23, GALC, KCNJ4, IGFBP1, CETP, MATCAP1, CLEC2B, CXCL11, NDRG3, DLGAP3, NMUR2, CLMB, TRIP13, ADPRM, CFAP54, NR5A2, TPST2, PDIA6, RNF170, ZNF555, ANXA8, RNASE7, CIB2, ZNF585A, PYROXD1, CD302, CD34, SSH1, MMP8, PTPRE, PTPRZ1, ADAP1, CIMAP3, NPPC, LIPG, ITGB1, TMEM200C, ENDOU, GNPTAB, ZNF560, CKMT1A, CCDC167, ANKRD31, S100A14, SLC5A5, PPIA, SOBP, NRBP2, VCAN, FNDC5, CEBPG, CECR2, PAIP2B, ADNP2, MLC1, NFAM1, MMP19, IGFBP5, NRP2, AXDND1, CAPG, BHLHE41, TUBA1C, PROZ, PGGHG, GPC3, NFKB2, FBXO6, HEATR4, OSMR, TNS1, CACNA1G, ZNF433, SYDE2, TRUB1, RSPH1, ADAM33, TMEM37, COL1A2, SEMA3D, SCNN1G, KIF6, GDF7, PCDHGB2, NDC1, RMND1, MYL9, DBI, GALNT5, CX3CR1, CYB5B, ZBTB49, PHYHIPL, SOD3, HSD3B2, KANK4, MDM2, COL22A1, RIMBP3C, LRRC46, S100A6, CRTAP, CEBPB, FAM209B, INSC, UGT8, PROS1, CCDC80, NIM1K, ZNF92, FAM194C, TGM2, ERG28, MT-CO2, ITGA7, CYBC1, DCBLD2, TIMM44, CACNB2, STMN4, RNF145, RSU1, PPP1R13B, CHRNA4, MAMLD1, IL17RE, LUM, SNX16, MYO9B, COL27A1, PDGFRL, GALNT15, DNAH8, PPIL2, LRRN3, KLK10, APLN, IL1B, B4GAT1, PCDHB11, GAL3ST1, SLC25A47, STXBP5L, SDC3, BASP1, SLC4A8, COL11A1, LRRC66, BCL2A1, H4C4, EHBP1L1, VMP1, KDM7A, CALCB, GET4, RRM2, H2BC26, ZNF773, ERG, MET, OLFML2A, WNT7B, CHAC1, MAP3K7CL, PFKP, FLT4, PCDHB12, TMT1B, NLRP14, TRIL, SAA1, NHSL2, CAMSAP3, MPZL3, PEX12, CXCL3, ZNF763, RNF215, DNAH6, PRMT9, SAMSN1, TRIOBP, SHISA3, CORO1C, ADD2, XPA, CCNF, SULT1A1, DNAH5, PTPRF, RAC3, BLM, KLF11, SAXO1, H4C3, ZFR2, CENPE, CYB5R2, ZNF596, ECE1, MOV10L1, ARL14EP, LVRN, ZNF385C, ITGB3, EVX2, FUCA1, LRRC39, DACH1, CLYBL, ANKRD55, HRC, CCDC81, SGO2, ELOVL6, IGFBPL1, EDIL3, ZNF136, DRC5, IRAG2, DNAJB9, TACR1, LTBP1, LSMEM1, P4HB, ASB11, CPQ, LAMA5, SLC44A5, TMEM89, NOL8, PNPLA1, ACTG1, CORIN, PTPRH, TBX2, EEF2K, RBBP7, CMTM2, SNED1, HAS3, APOD, PIGU, TNNC2, DKK1, SMAD6, FBN1, NR1D2, PIK3CD, CCDC134, ABLIM2, ATOX1, CASP5, FCRLB, KATNAL2, PLCB4, COL6A1, TMEM154, SPACDR, FGF1, CHRDL1, ADAM19, FADS3, NNMT, SIDT1, AMIGO2, DNAI4, APOBEC3C, SP8, RPL22, DNAH10, RCOR2, BIK, NUP210, ANO1, TTK, ZNF670, PHTF2, ANKUB1, SLIT1, ZFP82, NCAN, FSBP, SPARC, FBLN1, BEX2, SPP1, ELN, ZNF461, CRB3, COL1A1, C19orf38, GM2A, TMPRSS9, ACTN4, FUT8, MEGF11, VPS11, ZNF474, SYT4, ZNF77, ZNF316, MBOAT1, KLHL24, RAB39B, NKD1, INCENP, TTBK1, FRZB, ARHGAP22, BEST1, VMAC, HMGCR, CCN2, KLHL32, SIX4, PLD6, ZNF563, TRMT2B, GTF2H1, ATP6V1E2, ZBTB2, NHLH1, LRRC61, ZIC5, NTRK2, CYTL1, DEF6, COL18A1, TTLL9, IRX3, CFAP20DC, SOWAHD, CWH43, TRMT9B, HRH3, ZIK1, ATP13A5, PRSS53, CLK4, RGS5, ARSB, PRSS35, LPCAT2, DYSF, GDF5, CD9, FAT1, PPM1E, LAPTM5, CALU, C1GALT1C1, KDM6A, RGS7, FADS2, PAPPA, ANLN, GPC1, CD46, MLPH, RAB9A, PCDHGA10, SLC30A1, HHAT, WNT4, PGA5, ARHGEF16, DIPK1A, SCN3A, CLDN6, GAS2L1, NUDT4B, NCALD, SOD2, TMC8, GABARAP, PFN2, RIPOR3, P2RX6, CCDC9B, RFLNA, SULT4A1, MYRFL, SIRPA, ZFP36L1, NXPH3, MEIG1, RNF183, CXCL10, ZNF860, SNAP25, FAM184A, RXRG, PMEPA1, EEIG2, FAAH2, MICALL1, ZNF581, COL19A1, GATA4, ATP2B4, MAGEB17, KCNB1, SCG2, WDR83, FGF17, COLEC11, SH3BGR, TAPBPL, SESN2, NAALADL2, ZNF460, NAPSA, FGFBP3, LDLR, GREB1, DIO2, CHMP3, ZNF268, TXNRD1, MAP3K19, MATN2, CHRNA9, SNAP91, FGR, METTL24, CA12, LSS, TMEM178A, UVRAG, RTL3, SLC20A2, CACNA1H, ITGAM, TMPRSS12, PDLIM7, HELQ, ZNF165, PI3, SUMF1, PARP1, IL32, CHRNA6, HGSNAT, PTTG1, ZNF140, MAGT1, BST1, SLC2A13, TTYH3, APLP2, C9orf152, VCP, G3BP1, ZC3H6, DLX4, GABBR2, RSPO2, DNAJC27, YPEL1, KRT17, KCNN1, B4GALT1, C1orf116, CDH11, HSPA2, TMSB10, VANGL1, SRPX2, SUSD5, VWA1, CD300C, SOCS2, SLC4A4, CYP1A1, MMP13, MLLT3, PCLAF, RAC2, POSTN, SYCE1L, HSP90AA1, GRHL2, EPC1, MEF2B, ACTN1, FCGR1A, CDH13, IGF1R, TPRG1, YARS1, MED26, ABCA2, SAPCD2, SLC22A1, NPIPB9, SDS, SHC3, GSR, CD63, KCNQ4, REEP1, DLGAP5, H1-6, GDF11, BTD, TMEM269, FBXL8, RND1, STEAP1, LPCAT1, ASXL3, ZBTB48, RIPPLY3, SV2A, CORT, TSPAN9, NIBAN3, ZBBX, GLG1, ZNF408, NXF3, SLC7A2, TCP10L, LFNG, SCRT1, GDAP1L1, FGFR3, EEF1A1, SLC26A9, PPM1F, CACNG4, NLGN1, TMEM198, CABP1, IGSF11, ATP1B3, GDAP1, ZNF610, MEP1B, GRPEL2, RAB31, NAGA, CFAP141, VPREB3, MAFA, OVOL2, SOX3, PRDX4, UBQLNL, FOXA3, AZIN2, ATP4A, RCAN2, RB1, TDRD12, LONRF3, ADM2, ADRA2B, PDE1C, PLK1, ENPP6, H3C6, APLF, DNAJC22, TBX19, CAMKV, MLKL, BUB1B, PRKCH, GATA2, CBX4, PYGM, DAG1, PCDHB7, CNTFR, COL6A2, HIP1R, EMILIN3, EXTL3, PDCD2L, RABEP2, GPR150, PLEK, TSPAN19, HSPB9, HOXA11, GORAB, TPGS2, RAB33A, FREM1, CDC25B, SLC5A2, PXMP4, HAND1, MMP2, PTK6, CYB5R3, HRNR, RUMY1, OLFML2B, GOLIM4, GPC4, STK32A, CTNNBIP1, CSPG4, RUNX1, FHAD1, GYG2, UAP1L1, NUF2, ZSCAN12, TUBE1, CADPS, DNAI7, NOMO3, COL4A2, PLA2G12B, ACRBP, PDCL2, ADCY1, NLRP3, LTBP4, TOP2A, LIPA, ZNF597, PYGB, NXPH4, IMPA2, KANSL1L, CDC42SE2, TAGLN, WNT10A, SPC24, IL17F, BHLHA15, ASIC1, PCDHGC5, RNF43, TARS1, XDH
